Source: Rummagene, which extracts columns of genes from supplementary tables. Genes are given as human symbols even where the study used another organism, and not in the table's order.

Genes (433): ARG2, HOOK1, MAP2, SCG2, DACT1, CKB, POP7, PCDHA2, MEIS2, PRKCSH, FEV, ANKRD28, MGP, NAPB, ALK, ASTN2, ITGA9, ANXA2, VIM, SPP1, PIR, PCDHA5, EML4, FBN1, CACNA1B, PCDHA6, GPC6, H2AC18, RPS15, AGTPBP1, MAPK8, SEMA3C, TTC3, RIMBP2, CRYM, ANK2, ANKRD6, ZNF300, TLE1, FLNB, B3GAT3, DCAF7, CRMP1, MYCN, EZR, MAGED2, DACH1, STAT3, KCNQ2, UCK2, STMN2, MAPK10, TSPAN7, TIMP1, ARMCX1, RPP25, MAFB, CHRFAM7A, RAPGEF4, PLPP4, PLXNA1, CHRNA7, MKI67, PHTF1, C7, LMO1, TPM1, GNG2, RDH10, PGBD5, YPEL3, PLPPR5, DDC, FYN, DCX, KCNH2, ID1, KIAA1217, PHF21B, TSHZ3, FREM1, SEMA6A, YBX1, ARHGAP28, JMJD1C, TMEM151B, DPYSL5, AQP1, CRTAP, PCDHAC2, BCOR, IGSF11, SLAIN2, VSIR, DPP6, PRKAR2B, PRICKLE1, FAM43A, ZNF423, ROMO1, UCHL1, ALCAM, BASP1, TRIB2, MACROH2A1, CENPV, PCDHA1, DCN, ENPP2, SSUH2, LAMA4, PRSS2, ARMC9, L1CAM, SCG3, ENO3, HTR2B, FAM13A, GNAZ, AFF3, MSRB2, SH3TC1, PCDH18, SFT2D1, CFI, MAPK12, LAMP5, MXI1, ZIC1, KIF5C, GAS1, PCDHAC1, HOXD4, PAK3, ST3GAL6, MRAP2, MAPT, CD24, TPPP3, ELAVL4, SRSF2, B4GALNT1, HTR1E, NSG1, NPTX2, SEZ6L, PTEN, TPM3, TUBA1B, PLCXD3, PDLIM1, LDHA, TUBA1A, AP3B2, NRCAM, MCAM, GPR22, RCC2, COL5A1, NCALD, NREP, PCDHA11, FNDC5, RUFY3, CRLF1, UBL3, NBEA, WARS1, NEBL, GLDC, IGFBP5, PHACTR3, LIFR, CCBE1, SMAD3, IL13RA1, C1QTNF1, PRKCH, TBC1D17, AMPD3, ISL1, IL20RA, TSEN15, WNT3, RIPPLY2, CNNM2, PDCD6IP, CLU, FGF11, ABAT, H2AC25, HPCAL1, MPPED2, DDIT4, ARHGAP20, HRH1, IQGAP1, RELL2, RD3, TAGLN3, JAKMIP1, MMP28, CCL2, INSIG1, OLFM3, STARD4, LMO3, JPT1, RPL13, KLF7, KLC1, GPC2, CHRNA3, CXCL12, PGM2L1, TRIM24, GDAP1, CORIN, SATB1, CA10, NDRG4, CEBPD, PCDHA7, PCDHA8, THBS1, RGS13, TFAP2B, VPS13D, SV2C, SNCA, DNMT3A, FN1, PDZD4, ARHGEF7, SLC30A3, PTPRO, ADGRB3, SPRY1, MAP4, GRIA3, BAMBI, SCGN, SCD, SQLE, ACAT2, ADD3, HIBADH, FOXC1, RPH3A, NCAM1, GRIA1, HNRNPA3, DHCR24, CCNA1, FSD1, METRNL, CADM1, UBE2D3, TFPI2, RAPGEF5, COLEC11, CD99, KLHDC8B, PCDH17, CELF3, APLP2, FAM162A, PRIMA1, TTC9, GRIK2, DLC1, NPC2, OSBPL10, TAGLN, TMEM129, NCAN, MINDY2, SYT13, PLEKHA6, NEK3, BEX3, NPTX1, CCDC88C, NSD2, GTSE1, CHEK2, RGS7, ELAVL1, STXBP1, UBA7, CXADR, NFIA, ARL6, PGAM1, ASIC1, UBE2E1, ZNF195, RAB33A, METAP2, PDLIM5, SNCAIP, NMNAT2, ZFP37, BCR, PCDHA13, GPR35, DLX6, GABRB3, GREM1, SLC38A1, SGSH, SHOX2, PCDHA4, DUSP6, ACTL6B, MAML3, FRMD6, RDX, REEP1, NAA15, PDK1, CD200, ACP6, PTPRN2, ALDOC, ESRRG, LRP6, FDXR, PIK3R3, PPP2R2C, CD59, ARF3, CDH11, PGM1, MYT1L, PHOX2B, TUBB3, NSG2, BAALC, TP53BP1, SLC8A3, SH3PXD2A, NFASC, TUBA1C, INAVA, CCN1, PCDHA12, GNG3, ROR1, BCAP29, DKK2, CNKSR3, CBS, PPFIBP2, GPR19, KIF1A, ZWILCH, NEFM, HEY1, CREB3L2, TBPL1, PLCD4, ECH1, H2AC19, SCG5, N4BP2L1, MLLT11, ZBED5, ENO1, NEFH, CREB5, CALCB, PPEF1, RNF112, HAND1, JPH3, IRF6, SLITRK6, FKBP1B, SHANK2, CAMTA1, LTBP3, LHFPL2, ACOT7, PPIC, HIVEP2, PNMA2, PCDHA9, CAMK2N1, XPNPEP1, KIF1B, SEPHS1, FLNA, ZDHHC21, PAPSS1, MMD, ACTR3B, FAM163A, YWHAG, ATP6V0A2, KLF6, TSLP, MMEL1, TUBB2A, SCN3A, TUB, PLD5, RTN1, RBMX, BCL2, APC, SMARCA4, TSPAN2, NEFL, GDAP1L1, KIZ, ST8SIA2, INA, CALCA, GAP43, EVA1A, SGK1, NRXN1, TRO, SLC67A1, NABP2, EFNB2, RGS16, MAP6, GAREM2, BMAL1, PCDHA3, PCDHA10
Column: 1756-0500-1-95-S1.xls-Sheet1-neural_clusterA
Caption: of expression profiles for all genes in the clusters. We calculated relative signal values (0.000–**1**)  Additional file 1Relative change (0.000–1.000) in gene expression profiles under all culture conditions. A relative minimal value (0.000) and a relative maximal value (1.000) were calculated for each gene by using minimal and maximal signal values in a series of gene expression profiles under all culture conditions. The signal value on day 0, average signal value and maximal signal value (or minimal signal value) was calculated for each gene expression profile in all clusters and are shown together with the expression patterns such as up-regulation (up), down-regulation (down) or constant expression (const) on the basis of the average signal value, as compared with ± 25% fluctuation values of the signal value on day 0  Click here for file

Genes (196): FLNB, CXCL12, PCDHA2, LAMA4, MAP4, KCNH2, KCNQ2, NCALD, MPPED2, IQGAP1, GABRB3, CLU, UCHL1, FSD1, PPP2R2C, ALDOC, MAML3, TUBB2A, ROR1, PAK3, NEFH, ENO1, SCG3, SMARCA4, SLC38A1, CHRNA3, ST8SIA2, INA, SPP1, SH3PXD2A, NAPB, GAP43, MAPK10, SCG2, JPH3, HTR2B, CNNM2, ADGRB3, SEZ6L, PCDHA9, ANKRD6, GRIA3, TUBB3, DDC, RNF112, SYT13, NDRG4, STXBP1, NBEA, STMN2, CRMP1, HOOK1, PHF21B, PCDH18, RGS7, TSPAN2, DCX, ASIC1, TUBA1A, FYN, NPTX1, SCG5, ABAT, ANK2, NCAN, FREM1, RPH3A, CELF3, NEFL, PCDHA8, PNMA2, GPR19, PCDHA3, TPM3, PCDHA4, HPCAL1, SATB1, BASP1, EFNB2, CADM1, ACTL6B, CACNA1B, BEX3, MAP6, TFAP2B, PLD5, CAMK2N1, NRXN1, GDAP1L1, ID1, PTPRN2, RUFY3, PPEF1, TUBA1C, CRLF1, PCDHA1, PRICKLE1, MXI1, GDAP1, HAND1, DLX6, LMO3, SNCA, FGF11, PCDHA13, SEMA6A, SV2C, FEV, ELAVL4, FLNA, KIF1B, TTC3, AGTPBP1, PTEN, NSG2, SLC8A3, GREM1, OLFM3, CHRNA7, CKB, CALCB, TAGLN3, PCDHA12, CHRFAM7A, MRAP2, IGFBP5, THBS1, RIMBP2, MAPT, ALK, ISL1, PCDHAC1, HTR1E, PCDHA6, SHOX2, PCDHA10, ARHGAP20, PRIMA1, NREP, CRYM, GNG3, KLF7, PCDHAC2, SLITRK6, RAPGEF5, PCDHA7, NFASC, TUBA1B, FOXC1, SHANK2, ZIC1, CA10, KLC1, PCDHA11, L1CAM, JAKMIP1, DDIT4, SLC30A3, PDZD4, KIF5C, APLP2, DACH1, SNCAIP, NEFM, NSG1, YWHAG, MYT1L, STAT3, GNAZ, PIK3R3, PHOX2B, MAP2, LRP6, GPC2, PRKAR2B, IGSF11, ACOT7, GRIK2, REEP1, TLE1, EML4, BAALC, DPYSL5, TSPAN7, GRIA1, RTN1, KIF1A, PCDHA5, HEY1, NRCAM, PCDH17, NCAM1, NFIA, GAS1, SCN3A, NPTX2
Column: 1756-0500-1-95-S2.xls-Sheet1-gene_symbol
Caption: other functions (Figs. 3 and 4), on the basis of Gene Ontology (GO) annotation [**2**]  Additional file 2Gene functions for neural genes in each cluster. Genes in the clusters were first analysed and categorised using Gene Ontology (GO) annotation (downloaded in April 2007) [21]. The gene-GO association was obtained from the NCBI Entrez Gene [22]. A comprehensive search of the literature was further performed using the "Summary" and "GeneRIFs" sections in NCBI, Entrez Gene [22], NCBI, Pub Med [23] and the "Research Articles" section in Gene Cards [24]. The 9 categories for gene function are: microtubule-based process, cell adhesion, axon guidance, synaptic events, ion channel, neurite outgrowth, receptor and receptor binding, signal transduction and others  Click here for file

Paper: PMC2615028
